Paper: PMC11786360
Source: Rummagene, which extracts columns of genes from supplementary tables. Genes are given as human symbols even where the study used another organism, and not in the table's order.

Column: 10020_2025_1097_MOESM2_ESM.docx-0-Gene
Genes (8): ACACA, ACLY, ACSL4, FASN, LRP11, MAZ, RACK1, USP5

Column: 10020_2025_1097_MOESM2_ESM.docx-1-Antibody
Genes (9): ACACA, ACLY, ACSL4, FASN, LRP11, MAZ, MYC, RACK1, USP5
